Source: Rummagene, which extracts columns of genes from supplementary tables. Genes are given as human symbols even where the study used another organism, and not in the table's order.

Genes (68): ABLIM2, ABR, ACOT7, ADAMTS2, ADGRA1, AKT1, ALOX5AP, ALPG, ARRB1, ATP2A3, CA5A, CAMK2G, CD5, CHLSN, CIROZ, CRTC1, DIP2C, DPP6, EFHD2, ELF3, FEV, GLTPD2, GPSM1, GRM4, IGF2, IGSF9B, INS, INS-IGF2, INSM1, IQSEC1, KCNH6, KLHL29, KYAT1, MAFA, MEF2D, MTCL3, NEURL1B, NOXA1, NPPC, ORAI3, P2RX2, PARVB, PAX7, PDX1, PGBD5, PHGDH, PRMT2IP, PTPRN2, RBFOX3, SAMD11, SEPTIN9, SIX2, SLC6A6, SLC6A9, SORCS2, SPEG, SRCIN1, SYT13, TBC1D16, TBC1D22A, TBC1D24, TMEM82, TSPEAR, WNT5B, WWC1, ZC3H3, ZNF516, ZNF575
Column: mmc2.xlsx-Sheet1-Gene
Caption: See also Figures S1 and **S2**  Table S2. Differentially Methylated Bins and Genes for Pancreatic α and β Cells in Donors 4 and 5, Related to Figure 6Table S2 shows mean methylation fraction for bins of size 2 kb for alpha and beta cells in donors 4 and 5 along with gene annotation corresponding to that bin. Only significantly differentially methylated bins (Benjamini & Hochberg adjusted p value < 0.05) are included in this table

Paper: PMC6863042
